Paper: PMC8931256
Source: Rummagene, which extracts columns of genes from supplementary tables. Genes are given as human symbols even where the study used another organism, and not in the table's order.

Column: pnas.2115308119.sd01.xlsx-Sheet2-Protein_Gene
Genes (228): GOLGA5 TRIM28 HSPA4 RUFY1 NOP58 EEF1G NUFIP2 ZNF185 AUP1 ANKRD17 GALNT3 PXN TPP2 HSDL2 SNRPD3 LSM12 ACY1 MCM4 TOM1L2 PFDN1 ESRP2 WARS1 UBE4A MAPK3 CBR1 OSBP GRHPR GFM1 AKAP12 WASF2 COPS7A GDI1 HNRNPCL2 LRBA SEC14L2 USP4 TOMM34 RPL11 CUL4A GART DNAJC10 COPS3 RPL30 RFC4 PEBP1 ERP44 HM13 CYB5A LAMA5 LAMB3 TMX3 DNAJA1 GEMIN5 FDPS BICD2 RUVBL1 INTS4 H2AJ KIF5B LAMA3 NAP1L1 FERMT2 FAM184B ESRP1 NUP85 PAPSS1 AP3S1 STX12 SPR PUS1 DNAJC7 TMED4 TBCA ERP29 BABAM2 ADPGK HNRNPD ELOC GOSR1 NAGK EIF1AX THY1 MRPS2 SF3A1 DIP2B DAP3 GBE1 TARDBP TMED3 GALE PFKL DYNC1LI1 MIPEP TM9SF2 LAMP2 MAP2K1 RPS16 VPS35 SGTA COPE PUM2 TJP2 NUDCD2 NPM1 SMC1A TRIP10 COPG1 YME1L1 RPS11 ABHD10 SCRN2 RSU1 G6PD DDX6 NCEH1 PDCD6IP NUCB2 NDUFB3 OXSR1 PIGS RPS3 UPP1 CUL5 EXOC6 COPB2 NEMF BUB3 RRS1 DDX39B PSMD3 TFAM ASL WDR3 CDK5RAP3 KIFBP OPA1 NECTIN4 PALM2AKAP2 LYPLA2 OCIAD2 SND1 NIBAN2 ACADS PTPN11 EIF5 CC2D1A VASP UNC45A PDCD5 PITHD1 NUMA1 EMC2 CCNK VBP1 AHCYL1 RPL10A STK25 SEC23B SAE1 CRNKL1 SRC AARS1 CDC5L IFI35 ARHGEF7 EIF3B EIF4A3 PPA1 SSH3 UGGT1 MAP2K3 RBM47 DOCK1 WDR11 RPL4 KPNA1 RPS24 GIGYF2 TNPO3 SERPINB4 FTO CLU RAB8A RBM12 HBS1L HMGB2 EIF2S1 SUMO2 BSG DR1 GOLGA2 MTIF2 SEPTIN7 PPP4R1 MTPN COXFA4 CACYBP HNRNPU TNFAIP2 MRPS23 PDK3 CD74 AKR7A2 GCN1 CAPZA2 NEDD4L GOLGA4 EPHB3 ILF2 RPL12 NOL6 BPNT1 NLN DHX29 CLTB PSMD10 WDR36 PDHA2 MRPS27 RTN3 RAB27B KIF13B PSMD5 AHCYL2 CPSF1 PPIB PSMB8 DNM1
